Gene lists read by software from the paper's tables and supplementary files (Rummagene). Names were converted to human gene symbols, whatever the organism studied; row order is not kept.

Genes (13): CCR1 CCR2 CCR4 CCR5 CCR6 CCR7 CX3CR1 CXCR1 CXCR2 CXCR4 FPR1 FPR2 LTB4R
Column: v1.xml-Table_1-Chemoattractant_receptor

Paper: PMC4430359
